Gene lists read by software from the paper's tables and supplementary files (Rummagene). Names were converted to human gene symbols, whatever the organism studied; row order is not kept.

Genes (20): ATG9A, DDB1, DHX36, ERCC6L, GADD45GIP1, MAP1LC3B2, MLH1, MMS19, MRE11, MSH2, MSH6, NUDT16L1, PDRG1, RAD21, RAD23B, RIF1, SMC2, SQSTM1, XPC, XRCC1
Column: KAUP_A_2568487_SM3803.xlsx-heatmap-Gene_Names

Genes (20): ATG16L2, CCL5, DDB2, DDIT4L, DRAM1, EPG5, ERCC1, GADD45B, IL1B, IL6, LIG4, MGMT, MMP3, OGG1, POLD2, POLE4, RUBCN, SQSTM1, TNFAIP3, XRCC3
Column: KAUP_A_2568487_SM3802.xlsx-heatmap-group

Genes (1671): AAR2, AARD, AARS1, ABCA8, ABHD14A, ABHD14B, ABL1, ABTB3, ACAA2, ACACA, ACAT2, ACE, ACSS3, ACTMAP, ACTR1B, ACVR2A, ADA2, ADAM12, ADAMTS16, ADAMTS4, ADAR, ADD3, ADGRL3, ADNP2, AEBP1, AFF2, AGPAT4, AIMP2, AIP, AIRIM, AJUBA, AKAP5, AKR1A1, AKR7A2, AKT2, ALDH3B1, ALDH7A1, ALDH9A1, ALKBH2, ALKBH3, ALKBH7, AMBRA1, AMOT, ANAPC11, ANGPTL1, ANK3, ANKH, ANKRD13B, ANKRD24, ANKRD50, ANKRD53, ANKS1A, ANOS1, ANP32A, ANPEP, AP2A2, AP2M1, AP2S1, AP4M1, AP4S1, AP5S1, APEX1, APEX2, APH1A, APOBEC3C, APOBEC3F, APOBEC3G, APOC1, APOD, AQP1, ARAP1, ARAP3, ARF5, ARFGAP2, ARFIP2, ARG2, ARHGAP17, ARHGAP28, ARHGAP31, ARHGAP35, ARHGAP42, ARHGAP9, ARHGEF1, ARHGEF19, ARHGEF2, ARHGEF5, ARL2, ARL4A, ARL4D, ARMC5, ARMCX1, ARNT, ARSL, ASAP3, ASCC1, ASF1A, ASTN1, ASXL3, ATF4, ATF7IP, ATP5F1A, ATP5F1D, ATP5MC2, ATP6V1G2, ATRAID, ATXN2L, ATXN7L3, ATXN7L3B, AUTS2, B3GNT5, B4GALT2, B4GALT3, B9D1, BACE1, BACE2, BACH2, BANF1, BAP1, BBC3, BCL2, BCL2L13, BCL7C, BEND5, BET1L, BEX2, BEX3, BFSP1, BGN, BLMH, BLOC1S3, BLTP3A, BLVRB, BMF, BRD3, BRD4, BRMS1, BSCL2, BSG, BST2, BTBD2, BTF3, BTF3L4, BUD31, C11orf21, C12orf57, C14orf93, C17orf107, C19orf47, C19orf53, C1QTNF4, C1QTNF6, C1orf122, C3orf38, C8orf33, C8orf82, CA11, CACFD1, CACNA2D4, CAD, CADM3, CALHM2, CALM2, CAPG, CAPNS1, CARM1, CARS1, CASC3, CAVIN3, CBX2, CBY1, CCAR2, CCDC102A, CCDC174, CCDC71, CCDC8, CCDC80, CCDC85B, CCDC97, CCNB1IP1, CCND2, CCNI, CCNY, CD109, CD248, CD276, CD2BP2, CD320, CD4, CD40, CD99, CDC42EP1, CDC42EP4, CDC42EP5, CDH18, CDH24, CDIN1, CDK4, CDK9, CDKAL1, CDKN1C, CDKN2A, CDKN2B, CEBPD, CFAP68, CHCHD5, CHD3, CHD4, CHERP, CHID1, CHMP2A, CHRDL2, CHST10, CHST11, CHST14, CHSY1, CHTF8, CIAO3, CIB2, CILK1, CIMAP1B, CISH, CLASP1, CLCN4, CLDN7, CLEC11A, CLMN, CLU, CMBL, CMKLR1, CMKLR2, CMPK2, CMTM3, CMTM8, CNDP2, CNN2, CNN3, CNOT10, CNOT3, CNP, CNPY3, CNPY4, CNTN4, CNTN6, COA3, COASY, COG8, COL1A1, COL21A1, COL5A1, COL8A2, COL9A3, COLEC12, COP1, COPE, COPG1, COPG2, COPZ1, COPZ2, COQ5, COQ8B, COX4I1, COX5B, COX7A2L, COXFA4L2, CPA1, CPNE2, CPSF1, CPSF4, CPSF7, CPXM1, CRABP2, CRACD, CREB3L1, CREB3L4, CRISPLD1, CRTAP, CRTC3, CRYBG1, CSK, CSNK1G2, CST3, CSTF2T, CSTPP1, CTDNEP1, CTDSP1, CTDSP2, CTH, CTNNBIP1, CTU2, CUEDC2, CUL7, CWF19L1, CXXC1, CYBC1, CYGB, CYP1B1, CYP27A1, CYP2W1, CYP7B1, CYREN, CYTH2, CYYR1, DAAM2, DAB1, DALRD3, DAPK1, DAXX, DBI, DBP, DCAF11, DCAF12, DCAF15, DCAF5, DCAKD, DCHS1, DCP1B, DCPS, DCTN2, DCTN4, DDAH2, DDB2, DDIT4, DDX19B, DDX28, DDX49, DEAF1, DECR2, DEDD, DERA, DGCR6L, DHCR24, DHCR7, DHRS4, DHRS4L2, DHX58, DHX8, DIS3L, DISP1, DKK2, DLC1, DMAP1, DNAJC12, DNAJC17, DNAJC22, DNAJC4, DNAL4, DNALI1, DNM1, DNTTIP1, DOCK11, DOCK4, DOK5, DPEP1, DPF2, DPH5, DPYSL3, DSC1, DSC2, DTD2, DTX3L, DUS2, DUS3L, DUSP23, DUSP4, DVL2, DYM, DYNC2I2, DYRK1B, DYRK4, EBF1, EBF4, ECH1, ECHDC3, ECI1, ECM1, ECM2, ECSIT, EDA, EDC3, EEF1A1, EEF1AKMT1, EEF1B2, EEF1D, EEF2, EEFSEC, EFHC2, EFNB1, EFNB2, EFNB3, EFS, EGFLAM, EHD3, EHMT2, EIF1, EIF1B, EIF2B2, EIF2D, EIF3D, EIF3E, EIF3F, EIF3G, EIF3H, EIF3K, EIF3L, EIF4A3, EIF4B, EIF4EBP1, EIF4EBP2, EIF5, ELAVL1, ELF1, ELOB, ELP3, ELP5, ELP6, EMC10, EMD, EMILIN1, EMILIN2, EML3, EML4, EMX2, EN1, ENDOV, ENG, ENPEP, ENPP2, ENTPD3, ENTR1, EPB41L3, EPHB4, EPHB6, EPHX2, EPN1, EPS15, EPS8, EPSTI1, ERAL1, ERCC1, ERG28, ERGIC3, ERI3, ERP29, ERRFI1, ETV1, EVL, EXOC3, EXOSC1, F10, F2RL1, FAAP100, FAAP20, FADS1, FADS2, FAF2, FAIM2, FAM149A, FAM20A, FAM229B, FASTK, FAU, FBL, FBLL1, FBLN1, FBLN2, FBXO17, FBXO21, FBXO46, FDFT1, FDPS, FES, FGFBP3, FGFR2, FHL3, FHOD1, FIBIN, FIBP, FIS1, FKBP10, FKBP11, FKBP3, FKBP8, FKBP9, FKBPL, FLOT1, FLRT3, FLYWCH2, FMO4, FNBP1L, FOXO1, FOXO6, FOXQ1, FPGS, FRMD3, FRRS1, FTO, FTSJ1, FUOM, FUZ, FXYD5, FYN, G6PD, GABRB2, GABRQ, GADD45B, GAL3ST4, GALK1, GALM, GALNT12, GALNT14, GANAB, GAP43, GAR1, GARS1, GAS1, GASK1B, GATA6, GATB, GDF6, GDI2, GET3, GFPT2, GGT5, GHDC, GID8, GJA1, GLI3, GLIS1, GLRX5, GLT8D2, GLUD1, GLUL, GMEB2, GMPR, GMPR2, GNAS, GNB2, GNG2, GNL1, GOLM1, GOT1, GPAA1, GPANK1, GPATCH3, GPC2, GPC4, GPC6, GPR153, GPR158, GPR85, GPT2, GPX1, GPX4, GPX7, GRIN2D, GRK3, GRM1, GRWD1, GSDMD, GSTA4, GSTK1, GSTM4, GSTM5, GSTZ1, GTF2F1, GTF2IRD1, GTF3C5, GTPBP1, GTPBP6, GUCA1A, GUCY1A1, GXYLT2, GYPC, H1-10, H3-3A, H6PD, HAAO, HACL2, HADHA, HAND2, HAUS4, HAX1, HCFC1R1, HDAC3, HDDC2, HDGFL2, HDLBP, HEATR6, HELZ, HENMT1, HERC6, HERPUD1, HES1, HHIP, HIF3A, HIRA, HIVEP3, HLX, HMCN1, HMG20A, HMGCL, HMSD, HNMT, HNRNPA0, HNRNPA1, HNRNPK, HNRNPL, HNRNPUL1, HOXB7, HOXB9, HOXC10, HOXC11, HOXC4, HOXC6, HOXC8, HOXD13, HPCAL1, HS3ST1, HS6ST2, HS6ST3, HSD17B10, HSD3B7, HSF1, HSPB6, HSPBP1, HTRA2, HYDIN, IARS1, IBA57, ID2, IDH1, IDH2, IFI16, IFI27, IFI35, IFI44, IFI44L, IFI6, IFIT1, IFIT3, IFITM1, IFITM2, IFITM3, IFT140, IFT172, IFT22, IFT46, IFT52, IGBP1, IGFBP6, IGSF10, IGSF3, IL11RA, IL17RC, IL17RD, IL18R1, IL1R1, IL1R2, IL1RAP, IL20RB, IL2RB, ILF2, IMMT, IMPDH2, INAFM1, INAVA, INPP1, INPP5B, INTS14, INTS5, INTS7, INTS9, IP6K1, IP6K2, IRAK1, IRF2BP1, IRF2BP2, IRF7, ISCA2, ISG15, ISG20L2, ISLR, ISOC2, ISY1, ISYNA1, ITGA10, ITGA7, ITPKC, ITPR3, JAK3, JAKMIP2, JAM2, JDP2, JMJD8, JOSD2, JUNB, KANSL2, KANSL3, KARS1, KAT5, KAT7, KCND1, KCND2, KCNE4, KCNH5, KCNIP3, KCNQ3, KCNQ5, KCTD12, KDM1A, KDM4A, KDM4D, KDR, KHSRP, KIAA1217, KIF26A, KIF26B, KLC4, KLF12, KLF13, KLF14, KLF15, KLF2, KLF4, KLHDC3, KLHL27, KLHL35, KLHL4, LACTB2, LAGE3, LAMTOR4, LANCL2, LARS1, LBX2, LCMT1, LCTL, LDLRAD3, LENG1, LGALS3BP, LIMD2, LIN7A, LIPC, LIPE, LIX1L, LMAN2, LMCD1, LMO3, LMO4, LNX2, LONP1, LPCAT3, LRFN4, LRFN5, LRP4, LRRC23, LRRC28, LRRC41, LRRC42, LRRC61, LRRTM1, LSAMP, LSM2, LSP1, LTBP3, LTC4S, LUM, LUZP2, LY6E, LZIC, MACROH2A1, MACROH2A2, MAD1L1, MAF1, MAGED1, MAGED2, MAGEH1, MAGEL2, MAML3, MAMLD1, MAN1C1, MAOA, MAP2K2, MAP2K5, MAP2K6, MAPKAPK3, MAPRE2, MARCHF3, MARCKS, MARCKSL1, MARS1, MATN3, MAZ, MCRIP1, MCRS1, MCU, MDFI, MDK, ME1, MED12, MED16, MED19, MED20, MED25, MED8, MEGF10, MEIS2, MEN1, MEPCE, MEST, METTL25B, METTL27, MEX3A, MEX3B, MFAP2, MGMT, MGP, MGRN1, MID1IP1, MIIP, MINDY1, MKS1, MLC1, MLLT1, MLST8, MMAB, MMP11, MMP16, MMP19, MMP28, MN1, MNT, MOCOS, MOCS3, MORF4L2, MPG, MPLKIP, MPND, MPST, MPV17, MRM2, MROH6, MRPL10, MRPL11, MRPL2, MRPL30, MRPL45, MRPL48, MRPL49, MRPL54, MRPL9, MRPS15, MRPS16, MRPS18A, MRPS18B, MRPS22, MRPS27, MSMO1, MTA3, MTHFD1L, MTHFD2, MTO1, MVB12A, MVD, MVK, MX1, MX2, MXD4, MXRA8, MYC, MYD88, MYG1, MYL6B, MYO1D, MYO1E, MYOM2, MZT2A, MZT2B, NAALAD2, NAALADL1, NACAD, NAGA, NAGLU, NAGS, NAP1L3, NAPRT, NARS2, NAT14, NAV1, NCAM1, NCAM2, NCKAP5, NCKAP5L, NCOA5, NCOA7, NDRG4, NDUFB11, NDUFB5, NDUFB7, NDUFB9, NDUFS3, NEBL, NEK9, NELFA, NELFCD, NELFE, NELL2, NEMP2, NENF, NFIB, NFIL3, NFIX, NFKBIL1, NFYC, NHSL1, NID2, NIPSNAP1, NKX3-2, NLE1, NME4, NMRAL1, NNMT, NOA1, NOB1, NONO, NOP53, NOTCH4, NOX4, NPAS3, NPM3, NPRL3, NPW, NQO1, NR1D1, NR1H3, NR2F1, NR2F2, NRAS, NRBP1, NREP, NRP1, NRSN2, NSMCE1, NSMCE2, NT5C, NT5C3B, NT5DC2, NTHL1, NTRK3, NUBP2, NUDT11, NUDT2, NUDT4, NUP160, NUPR1, NXT1, NYNRIN, OAS1, OAS2, OASL, OBSL1, ODC1, OGG1, OGN, OLFM2, OLFML1, OLFML2A, OLFML2B, OLFML3, OPLAH, OPRL1, OSBPL10, OSBPL5, OSR1, OSTN, OTUB1, OXA1L, OXLD1, P2RX1, P3H1, P3H3, P3H4, P4HA3, PABPC1, PABPC4L, PACSIN3, PAFAH1B3, PALM, PAPSS1, PARP10, PARP9, PATZ1, PBX3, PC, PCBP1, PCBP2, PCDHGA10, PCDHGA11, PCDHGA12, PCDHGA9, PCDHGB7, PCGF2, PCIF1, PCK2, PCOLCE, PCSK1N, PCSK9, PCYT1B, PCYT2, PDE3A, PDE3B, PDE4A, PDGFRB, PDZD11, PDZRN4, PEG3, PELP1, PER1, PEX11G, PEX16, PGD, PGLS, PGM3, PHB2, PHC1, PHC2, PHETA2, PHF14, PHGDH, PHPT1, PIM1, PIP5K1A, PIP5KL1, PISD, PITPNC1, PITX2, PJA1, PKIA, PKIB, PKIG, PKP1, PLAAT1, PLAC9, PLBD1, PLCD1, PLCD3, PLD3, PLEKHA4, PLEKHF1, PLPP3, PLRG1, PLS3, PLSCR1, PLTP, PLXDC2, PML, PMS2, PNPLA4, PODNL1, POLD2, POLDIP3, POLE4, POLL, POLR1D, POLR2A, POLR2G, POLR3B, POLR3C, POMC, POR, PPCS, PPFIBP1, PPIB, PPIE, PPM1D, PPM1M, PPP1CA, PPP1R10, PPP1R15B, PPP1R35, PPP1R3C, PPT1, PQBP1, PRAF2, PRCC, PRDM6, PRDX5, PRKAB1, PRKAR1B, PRKCSH, PRKG1, PRKN, PRLR, PRMT2IP, PROCR, PROS1, PROSER2, PRPF19, PRPF38A, PRPF6, PRPF8, PRR14, PRR16, PRR3, PRR33, PRRC2B, PRRX1, PRSS27, PRSS3, PRSS35, PRTG, PSAT1, PSMB8, PSME1, PSME3IP1, PSMF1, PSMG3, PSPH, PSPN, PTBP1, PTER, PTGER2, PTGFR, PTGFRN, PTHLH, PTK7, PTMS, PTOV1, PTPA, PTPN13, PTPN18, PTPN3, PTPN9, PTPRD, PTPRU, PTRHD1, PUF60, PURG, PXK, PYCARD, PYCR1, PYM1, QARS1, QNG1, QPRT, R3HCC1, R3HDM4, RAB11B, RAB30, RAB32, RAB34, RAB39B, RAB7B, RAB9A, RABEPK, RAC3, RACK1, RAD21, RAE1, RALY, RAP2C, RARG, RASL10B, RAVER1, RBM10, RBM14, RBM15B, RBM22, RBM23, RBM42, RBM7, RBMX, RBMX2, RBP1, RCC2, RCE1, RCN3, RCOR2, RFT1, RFTN2, RFX1, RFXANK, RGL1, RGMA, RHOD, RIMS2, RING1, RND2, RNF112, RNF144A, RNF180, RNF25, RNF31, RNF40, RNF41, RNF5, RNH1, RNPS1, ROBO3, ROGDI, ROR2, RPL10, RPL10A, RPL12, RPL13, RPL13A, RPL14, RPL15, RPL18, RPL18A, RPL19, RPL23A, RPL24, RPL27, RPL27A, RPL28, RPL29, RPL3, RPL32, RPL35, RPL35A, RPL36, RPL37A, RPL38, RPL39, RPL4, RPL41, RPL5, RPL7A, RPL8, RPL9, RPLP0, RPLP1, RPLP2, RPP25, RPP25L, RPS11, RPS13, RPS14, RPS15, RPS15A, RPS16, RPS18, RPS19, RPS2, RPS21, RPS28, RPS29, RPS3, RPS3A, RPS4X, RPS5, RPS6, RPS7, RPS8, RPS9, RPSA, RPSA2, RPUSD2, RRP9, RSAD2, RSL24D1, RSPRY1, RUNX1T1, RUNX2, RYBP, S100A10, S100A11, S100A4, S100A6, SAFB, SALL2, SAMD1, SAMD9, SAMM50, SAP30BP, SARS1, SART1, SART3, SCAF8, SCAND1, SCARA3, SCD, SCMH1, SCNM1, SCNN1A, SCRG1, SDK1, SDSL, SEC13, SECTM1, SELENBP1, SEMA3B, SEMA5A, SEPHS1, SEPTIN6, SERF2, SERPINE2, SERPINF1, SERPING1, SERPINH1, SERTAD1, SERTAD4, SESN2, SESN3, SETBP1, SF1, SF3A1, SF3A2, SF3A3, SF3B3, SF3B5, SFXN4, SGCD, SGCG, SGF29, SH2B3, SH2D4A, SH3D19, SH3GL1, SH3KBP1, SHARPIN, SHF, SHISA5, SHMT2, SHROOM2, SIL1, SIRT2, SIVA1, SIX5, SKI, SKP2, SLC12A8, SLC16A10, SLC1A4, SLC1A5, SLC22A3, SLC24A1, SLC25A25, SLC25A3, SLC25A6, SLC29A2, SLC2A4RG, SLC35A2, SLC35A4, SLC38A4, SLC38A5, SLC39A4, SLC49A3, SLC50A1, SLC6A9, SLC7A5, SLC7A7, SLC7A8, SLIT3, SLITRK5, SMARCA2, SMARCB1, SMARCC1, SMARCD1, SMARCD2, SMCO4, SMDT1, SMG6, SMIM1, SMIM10L2B, SMO, SMYD3, SNAI2, SNAP47, SNCG, SNRNP200, SNRNP40, SNRPD2, SNRPN, SNW1, SNX17, SNX21, SNX29, SOCS3, SOCS6, SORBS3, SORCS2, SOX11, SOX12, SOX5, SPARC, SPATA20, SPATA31H1, SPATC1L, SPIN4, SPOCK3, SPON1, SPSB1, SPTBN1, SRA1, SRBD1, SREBF1, SRGAP3, SRI, SRP68, SRPX, SSBP3, SSBP4, SSR2, SSU72, ST6GAL2, ST6GALNAC3, STAB1, STAR, STARD10, STAT3, STK11, STK16, STK26, STMN2, STMN3, STN1, STOML2, STON1, STRA6, STRN4, STX10, STX18, STX5, STXBP6, SUCLG1, SUGP1, SULF2, SULT1A1, SUMF2, SUOX, SURF1, SV2A, SYBU, SYMPK, SYNE2, SYNPO, SYT4, SYT7, SYT9, SYTL5, TAB1, TACO1, TADA3, TAF10, TAF12, TAF6L, TAFA3, TAFA5, TAMALIN, TARS1, TBC1D7, TCEA2, TCF25, TCF7L2, TCN2, TEAD2, TEAD4, TECR, TEF, TENM4, TENT5A, TEX29, TFEB, TGFB1, TGFB1I1, TGIF1, TGIF2, TGS1, THAP11, THAP7, THBS2, THOC5, THOC6, THRA, THSD7A, THY1, THYN1, TIAM1, TIGD5, TIMM17B, TIMM29, TIMM44, TIMM8B, TIMP4, TIPARP, TKFC, TKT, TLE1, TLE3, TLN2, TMCC3, TMEM119, TMEM138, TMEM183A, TMEM200A, TMEM204, TMEM216, TMEM250, TMEM258, TMEM26, TMEM39B, TMEM43, TMEM54, TMEM86A, TMEM88, TMEM9, TMEM97, TMEM98, TMPO, TMPRSS2, TMT1A, TMTC4, TNFRSF1A, TNFSF12, TNFSF13B, TNNC1, TNS2, TOM1, TOMM22, TOP1MT, TOR2A, TOR3A, TOX4, TP53, TP53I13, TPST1, TRAF7, TRAPPC6A, TRIB3, TRIL, TRIM26, TRIM27, TRIM28, TRIR, TRO, TRUB1, TRUB2, TSC22D3, TSEN15, TSN, TSPAN15, TSPAN32, TSPAN6, TSSC4, TTC38, TTLL5, TUBA1A, TULP3, TUSC1, TWF2, TWIST1, TWIST2, TXN2, TXNDC12, TYMP, U2AF2, UBA52, UBE2E3, UBE2I, UBE2L6, UBE2R2, UBL7, UBXN1, UGDH, ULBP1, URM1, USE1, USP11, USP19, USP22, USP3, USP39, USP4, UXT, VAMP5, VANGL2, VARS2, VASH1, VAT1L, VAX2, VCAN, VGLL4, VILL, VIPAS39, VPS25, VPS28, VPS35L, VPS51, VPS52, VPS72, VWA1, WARS1, WARS2, WASF2, WDR13, WDR18, WDR25, WDR45, WDR70, WDR74, WDR82, WDR86, WNT2, WWTR1, XAB2, XAF1, XBP1, XPC, XPNPEP1, XRCC5, XRN2, XXYLT1, YARS1, YIF1A, YJU2, YTHDF2, ZBED1, ZBED3, ZBTB45, ZC3H3, ZC3HC1, ZC4H2, ZCCHC3, ZDHHC4, ZFHX4, ZFP3, ZFPL1, ZFPM1, ZKSCAN2, ZMYM3, ZNF16, ZNF212, ZNF213, ZNF22, ZNF282, ZNF32, ZNF358, ZNF362, ZNF408, ZNF416, ZNF423, ZNF428, ZNF446, ZNF454, ZNF460, ZNF496, ZNF521, ZNF524, ZNF574, ZNF580, ZNF581, ZNF608, ZNF622, ZNF627, ZNF628, ZNF629, ZNF630, ZNF668, ZNF687, ZNF688, ZNF689, ZNF704, ZNF747, ZNF772, ZNF787, ZNF853, ZNF880, ZNHIT2, ZSCAN2, ZSWIM3
Column: KAUP_A_2568487_SM3802.xlsx-Annotation_P3_vs_P9-MyList

Genes (1657): A2M, A4GALT, ABCA1, ABCA13, ABCA3, ABCA5, ABCC1, ABCC9, ABCG1, ABHD12, ABHD6, ABI3BP, ABLIM1, ABLIM3, ACAN, ACO1, ACSL4, ACTC1, ACTG2, ADAM10, ADAM19, ADAM23, ADAM28, ADAM9, ADAMTS14, ADAMTS9, ADAT2, ADCY6, ADGRB2, ADGRD1, ADGRE5, ADGRG6, ADM, ADRA2C, ADRB2, AFAP1L1, AFDN, AFF1, AFP, AFTPH, AGAP4, AGAP6, AGO2, AGPAT3, AGRN, AHNAK2, AIDA, AK3, AK4, AK5, AKAP1, AKAP17A, AKAP6, AKAP9, AKR1B1, AKR1B10, AKT3, AKTIP, ALDH1A3, ALDH1B1, ALPK3, ALS2CL, AMIGO1, AMPD3, ANAPC4, ANGPTL4, ANGPTL7, ANKDD1A, ANKEF1, ANKRD1, ANKRD12, ANKRD13A, ANKRD29, ANKRD36, ANKRD36B, ANKRD36C, ANKRD42, ANKRD9, ANKZF1, ANO3, ANTXR2, ANXA8, AOPEP, AP1S3, AP3M2, APBA2, APC, APCDD1L, APIP, APLP2, APOOL, APP, AQP11, ARFGEF1, ARFGEF2, ARFGEF3, ARGLU1, ARHGEF10, ARHGEF28, ARHGEF4, ARID4B, ARID5B, ARK2N, ARLN, ARRDC4, ARSB, ARSJ, ARSK, ARV1, ASAH1, ASB2, ASPH, ASPHD1, ASPNAT, ATG12, ATG16L2, ATOSB, ATP10D, ATP11C, ATP13A3, ATP2A1, ATP2A2, ATP2B1, ATP2B4, ATP2C1, ATP6V0A1, ATP6V1A, ATP6V1C1, ATP8B1, ATP8B4, ATR, ATRN, AVL9, AXL, B3GNT2, B4GALNT1, B4GALNT4, B4GALT5, B4GALT6, BAZ2A, BBS7, BCAP29, BCL2L2, BCLAF3, BDKRB1, BDNF, BEND7, BHLHE41, BICC1, BICD1, BIRC2, BIRC3, BIRC6, BLTP1, BMAL2, BMP2, BMP6, BNIP3, BPGM, BPNT2, BRD10, BRICD5, BRIP1, BRSK2, BRWD1, BST1, BTBD8, BTN2A1, BTN2A2, C10orf88, C12orf75, C2CD2, C2CD2L, C2orf69, C2orf72, C2orf92, C3, C3orf52, C4BPB, C5orf24, CA12, CA9, CAB39, CABLES1, CABYR, CACHD1, CACNA1A, CACNA1C, CACNA2D1, CACNG8, CADM1, CALB2, CALD1, CALU, CAMK1D, CAMK2N1, CAMK2N2, CAP2, CAPRIN2, CAPZA2, CARMIL2, CARNMT1, CARNS1, CAV1, CAV2, CBARP, CBX7, CCBE1, CCDC136, CCDC14, CCDC144A, CCDC184, CCDC186, CCDC191, CCDC200, CCDC39, CCDC43, CCDC47, CCDC81, CCDC82, CCDC85C, CCDC9B, CCL2, CCL20, CCL5, CCL7, CCL8, CCN4, CCND1, CCNL1, CCNL2, CCSAP, CD274, CD2AP, CD36, CD44, CD46, CD47, CD55, CD58, CD82, CD9, CDC14B, CDC42SE1, CDC42SE2, CDC50A, CDCP1, CDH10, CDH6, CDK11A, CDK15, CDK5RAP3, CDK6, CDRT4, CEACAM19, CEBPZOS, CELF2, CELSR2, CEMIP, CEMIP2, CENATAC, CEP104, CEP170B, CEP250, CEP290, CEP43, CERS1, CERT1, CFAP44, CFLAR, CHD2, CHD5, CHI3L1, CHMP4C, CHORDC1, CHRM2, CHRM3, CHRNA1, CHST3, CHUK, CIPC, CITED4, CKB, CLASP2, CLCC1, CLCF1, CLCN5, CLDN1, CLDN12, CLDN18, CLN5, CLN8, CMAS, CMPK1, CMTM4, CMTM6, CMYA5, CNN1, CNNM2, CNTN3, CNTN5, CNTNAP1, COBLL1, COL25A1, COL27A1, COL4A1, COL4A2, COL4A4, COL8A1, COLEC10, COMMD6, COMMD8, COQ10B, CORO6, COX17, COX20, COX6C, COXFA4L3, CPEB2, CPEB4, CPED1, CPOX, CPT1A, CREB5, CREBZF, CREG1, CRIM1, CRMP1, CRYAB, CRYBG3, CRYGS, CRYZ, CSF1, CSF3, CSGALNACT1, CSMD2, CSNK1E, CTSS, CTTN, CTTNBP2, CXADR, CXCL1, CXCL14, CXCL2, CXCL3, CXCL5, CXCL6, CXCL8, CXCR6, CYB5R1, CYB5R4, CYLD, CYP26B1, CYP2B6, CYP2E1, CYP2S1, CYP2U1, CYP46A1, DAB2, DAG1, DAW1, DBNDD1, DCBLD2, DCLK2, DDAH1, DDHD1, DDHD2, DDIT4L, DDX39B, DDX3Y, DDX47, DDX60L, DENND11, DENND3, DENND4A, DEPDC7, DET1, DGAT2, DGKE, DGKG, DGKH, DHPS, DHRS7, DHX35, DICER1, DIO2, DIP2A, DIXDC1, DKK3, DLL4, DMPK, DMTF1, DMXL2, DNAH1, DNAH5, DNAJB14, DNAJC13, DNAJC16, DNAJC24, DNAJC25, DNAJC3, DNAJC6, DNASE1, DNER, DNM1L, DOCK10, DOK3, DOP1B, DORIP1, DPP4, DPY19L1, DPY19L2, DRAM1, DRC2, DSE, DSEL, DSP, DST, DTX4, DUSP1, DUSP3, DUSP5, DUSP8, DYNC1H1, DYNC1LI2, DYNC2I1, DYNLT3, DYSF, E2F3, E2F7, EAF2, ECE1, ECHDC2, EDEM1, EDEM3, EDNRB, EEF1A2, EFCAB14, EGF, EGFL8, EGLN1, EHF, EIF4A1, EIF4A2, EIF4G3, EIF5A2, ELF3, ELP1, EME2, EML2, ENAH, ENC1, ENGASE, ENO2, ENOSF1, ENPP3, ENPP4, ENTPD4, ENTREP2, EOGT, EPAS1, EPB41, EPB41L1, EPG5, EPHA5, EPHX4, EPM2AIP1, EPPK1, ERAP2, ERGIC2, ERICH5, ERLEC1, ERMP1, ERN1, ERO1A, ERO1B, ERV3-1, ESM1, ESR1, ESYT3, ETNK1, ETS2, EVC, EVI5, EXOC6, EXTL1, F2RL2, F3, FADS3, FAM107B, FAM111A, FAM171B, FAM174A, FAM177A1, FAM199X, FAM20B, FAM219A, FAM234B, FAM3C, FAM76A, FAM76B, FAS, FASTKD1, FAT1, FBLN7, FBXL16, FBXL22, FBXL6, FBXO9, FCRLA, FDCSP, FEM1C, FGD4, FGF2, FGF5, FGF7, FGFR1OP2, FGL2, FICD, FILIP1L, FJX1, FKBP14, FKTN, FLVCR1, FMN1, FMN2, FNDC1, FNIP2, FOLR3, FOSL1, FOXC1, FOXD1, FOXE1, FOXF1, FOXL1, FPR1, FRK, FRMPD4, FRY, FSD1L, FST, FTH1, FZD5, FZD6, FZD7, GABARAPL1, GABBR1, GALNT11, GALNT18, GALNT5, GALNT6, GALNT7, GAN, GARIN1A, GATA2, GATD1, GBE1, GBP2, GBP3, GBP4, GCH1, GCLC, GCLM, GCNT3, GCNT4, GCSAM, GDNF, GDPD1, GEN1, GFRA1, GGT1, GINM1, GK, GKAP1, GLRB, GLRX, GNAZ, GNB3, GNPTAB, GOLGA4, GOLGA8A, GOLGA8B, GOLGB1, GOLIM4, GON4L, GPAT4, GPATCH2L, GPC3, GPNMB, GPR135, GPR150, GPR155, GPR157, GPR17, GPR176, GPR180, GPR37, GPR37L1, GPR68, GPRC5A, GPRC5B, GPRC5C, GRAMD1B, GREM1, GREM2, GRIK2, GRIN1, GRK5, GSAP, GSDMB, GSTO2, GYG2, H1-2, H2BC4, H2BC8, H3C6, HACD1, HACD2, HAGH, HAP1, HAPLN3, HAS3, HBD, HCFC2, HDAC9, HDIP1, HEATR5B, HEG1, HEMK2, HERC2, HERC3, HERC4, HES4, HGD, HHEX, HIVEP2, HJURP, HKDC1, HMGA2, HNRNPH1, HOMER1, HOXA9, HPS3, HS2ST1, HS3ST3A1, HSBP1L1, HSD11B1, HSD17B2, HSD17B6, HSF4, HSPA12A, HSPA2, HSPA4L, HSPB7, HSPB8, HSPE1, HTATIP2, HTR1B, HTR2A, HYCC1, HYCC2, IARS2, ICAM1, ICAM5, ID4, IER3, IFFO1, IFNE, IFT54, IGF2R, IGFBP5, IGFBP7, IKBKB, IL11, IL12A, IL13RA2, IL15RA, IL18BP, IL1A, IL1B, IL1RAPL1, IL32, IL33, IL4I1, IL6, IL6R, IL7R, INA, INHBA, INHBB, INPP4A, INPP5E, INSIG2, INTS6L, INTU, IPMK, IQSEC3, IRAG1, IRAK2, IRAK3, ITGA1, ITGA2, ITGA3, ITGA6, ITGB1, ITGB1BP2, ITGB2, ITGB3, ITSN2, JADE2, JCHAIN, JKAMP, JPH2, KANK1, KANTR, KCNAB2, KCNC4, KCND3, KCNJ12, KCNJ15, KCNJ2, KCNJ6, KCNJ8, KCNK6, KCNN2, KCTD16, KCTD9, KDM3A, KDSR, KHDC4, KIAA1671, KIF17, KIF1B, KIF21A, KIF3A, KIF5B, KIFC2, KIFC3, KIRREL3, KISS1, KLC1, KLHL17, KLHL29, KLHL3, KLHL36, KLHL5, KMT2D, KRT15, KRT34, KRT7, KRTAP1-5, KRTAP2-3, KRTAP7-1, KRTCAP2, KTN1, KYNU, L3HYPDH, L3MBTL1, LACC1, LACTB, LAMA1, LAMA3, LAMA4, LAMB3, LAMP3, LARP1B, LARP4, LAYN, LBH, LCNL1, LCOR, LCP1, LDAF1, LDB3, LENG8, LGALS8, LGR4, LHFPL2, LIF, LIG4, LIMCH1, LIMD1, LMBRD2, LMLN, LMNTD1, LMOD1, LMTK2, LNPEP, LNPK, LOX, LOXL2, LPAR2, LPAR3, LPCAT1, LRATD1, LRIG1, LRP12, LRP6, LRP8, LRRC1, LRRC15, LRRC2, LRRC37A2, LRRC57, LRRC8A, LRRC8D, LRRFIP1, LRRK2, LRRN3, LSMEM1, LTB4R, LTO1, LUC7L3, LY6G5B, LY96, LYN, LYRM7, LYSMD2, LYST, MACF1, MAFF, MAFK, MAL2, MALT1, MAN1A2, MAN2A1, MAN2A2, MANBA, MANEAL, MANSC1, MAP1A, MAP2K1, MAP2K3, MAP2K4, MAP3K20, MAP3K5, MAP3K7, MAP3K9, MAP4K3, MAP4K5, MAP6, MAPK8IP3, MARCHF1, MARCHF4, MASP1, MASP2, MATCAP1, MBNL1, MBNL2, MCAM, MCHR1, MCTP1, MDGA1, MED14, MED23, MEDAG, MEGF11, MFAP3L, MFAP5, MFGE8, MFSD1, MFSD12, MFSD2A, MGAT4B, MGAT5, MGLL, MICALL2, MICU3, MIGA1, MINDY2, MKX, MMP10, MMP12, MMP15, MMP24, MMP3, MNMIP1, MOAP1, MOB1B, MOSPD1, MOSPD2, MPDZ, MPHOSPH6, MPP3, MPP4, MRNIP, MRPL33, MRPL53, MSANTD3, MSC, MSH5, MSRB3, MSS51, MSX1, MT-ATP6, MT-ATP8, MT-CO1, MT-CO2, MT-CO3, MT-CYB, MT-ND2, MT-ND4, MT-ND4L, MT-ND5, MT-ND6, MT2A, MTCL1, MTCL2, MTERF3, MTMR12, MTMR3, MTMR7, MTRF1, MYADM, MYBL1, MYCT1, MYEF2, MYLK, MYO10, MYO1B, MYO5A, MYOCD, MYOZ2, MYSM1, MZF1, N4BP2L2, NAA25, NABP1, NACC2, NALCN, NALF1, NAMPT, NAPB, NAPEPLD, NAPG, NAV2, NAV3, NBEAL1, NBPF19, NBPF20, NBPF3, NBPF8, NCEH1, NDEL1, NDRG1, NDUFAF7, NEDD4L, NEFL, NEFM, NEK10, NEK7, NEURL1B, NEXN, NFATC2, NFATC2IP, NFE2L1, NFE2L3, NFKB1, NFKB2, NFKBID, NFKBIZ, NFYB, NHSL3, NIN, NIPA1, NIPAL3, NKIRAS1, NKTR, NKX3-1, NLGN1, NLK, NLRP1, NNAT, NOG, NOM1, NOTCH1, NOTCH2, NPC1, NPDC1, NPHP3, NPIPB11, NPIPB4, NPIPB5, NPPB, NPTN, NPTXR, NPY, NPY4R, NR3C2, NR4A1, NR4A2, NR4A3, NRBP2, NRIP1, NSG1, NT5C2, NT5DC1, NT5E, NTF3, NTM, NTN1, NTN4, NTNG2, NUAK2, NUMB, NUS1, NXPH3, OBSCN, ODAPH, ODF2L, OGFRL1, OLFM1, OLR1, OPCML, OPHN1, OPN1SW, OR51B5, ORMDL1, OSBPL6, OSBPL8, OSGIN2, OSMR, OSTM1, OTUD3, OTUD4, OXSR1, OXTR, P2RX5, P2RX7, P3H2, PABIR2, PABPC1L, PAG1, PALLD, PAN3, PANX1, PANX2, PAPPA, PAPPA2, PAQR3, PAQR5, PAQR7, PARD3B, PAXBP1, PCBD1, PCDHGA4, PCDHGB4, PCGF5, PCNX1, PCNX4, PDCD10, PDCD1LG2, PDE11A, PDE5A, PDE8A, PDHX, PDK1, PDP1, PDZK1, PERP, PFKFB3, PFKFB4, PHLPP2, PHTF2, PIEZO1, PIK3C2A, PIK3CB, PIK3CD, PILRB, PIM2, PIP4K2A, PKD1L1, PKD2, PKN2, PKP4, PLA2G4C, PLAAT3, PLAU, PLCB4, PLCXD2, PLEKHA6, PLOD2, PLPP4, PLPP5, PLPPR3, PLXNA3, PLXNB3, PNISR, PNN, PODN, PODXL, POLQ, POLR2J3, POLR3G, POPDC1, POSTN, POU2F2, PPFIA1, PPFIA4, PPP1R12A, PPP1R12B, PPP1R12C, PPP1R13B, PPP2R1B, PPP4R4, PRDM8, PRELID3A, PRICKLE2, PRKAA1, PRKAA2, PRKAG2, PRKCI, PRNP, PRORP, PRP4K, PRPF38B, PRPF39, PRSS53, PRUNE2, PSG5, PSMA6, PSME4, PSTPIP2, PTAR1, PTGES, PTGIR, PTGS2, PTK2, PTPN11, PTPRJ, PTPRK, PTPRM, PTPRS, PTS, PUM2, PURA, PVR, QSOX1, QSOX2, R3HCC1L, RAB17, RAB18, RAB21, RAB23, RAB29, RAB3A, RAB3B, RAB3D, RAB4B, RABGGTB, RAI1, RALGDS, RAMP1, RANBP17, RANBP2, RANGAP1, RASA2, RASD1, RASD2, RASGRF2, RASGRP1, RASSF2, RASSF3, RASSF8, RAVER2, RBM24, RBM25, RBPJ, RBPMS, RCAN1, RCBTB1, RCN2, RDH10, RECK, REEP3, REEP5, RELB, RELCH, RELN, RELT, REN, RET, RFK, RFLNA, RFTN1, RGMB, RGS11, RGS5, RHBDL1, RHEB, RIC1, RICTOR, RIMKLB, RIMS1, RIPOR2, RMDN2, RMDN3, RND3, RNF141, RNF144B, RNF145, RNF150, RNF152, RNF207, RNF6, RNPC3, ROCK1, RORA, RPGR, RPL36A, RPS6KA6, RPS6KL1, RRAD, RRBP1, RSKR, RSRC2, RSRP1, RTL3, RTN1, RTN4, RTTN, RUBCN, RUNDC1, S1PR1, SAA1, SAA2, SAMD12, SAMD4A, SAMD8, SARAF, SAT1, SBDS, SBNO1, SBSPON, SCAMP1, SCD5, SCG2, SCHIP1, SCIN, SCN1B, SCN8A, SCN9A, SCOC, SCP2, SCUBE3, SCYL2, SDC4, SEC11C, SEC31B, SEC62, SECISBP2L, SEL1L, SELENOI, SELENOT, SELPLG, SEMA3E, SEMA3F, SEMA6A, SENP5, SERINC1, SERINC3, SERINC5, SERPINB7, SERTAD2, SERTM2, SETD6, SETD7, SETDB2, SETX, SF3B1, SGIP1, SGK3, SGMS2, SGPP1, SH2D5, SH3GLB2, SH3RF2, SHANK3, SHISA3, SHISAL1, SHROOM1, SHROOM3, SHTN1, SIM2, SIRPA, SKIL, SLC11A2, SLC12A2, SLC13A4, SLC16A14, SLC16A2, SLC16A3, SLC19A2, SLC1A1, SLC1A7, SLC20A1, SLC20A2, SLC23A2, SLC23A3, SLC25A36, SLC26A6, SLC28A3, SLC2A1, SLC2A11, SLC2A5, SLC2A8, SLC30A1, SLC30A4, SLC35A3, SLC35D1, SLC35F5, SLC35G2, SLC39A14, SLC39A6, SLC39A8, SLC41A2, SLC4A4, SLC4A7, SLC5A3, SLC6A17, SLC6A6, SLC6A8, SLC7A14, SLC7A2, SLC7A6, SLC9A7, SLC9C1, SLCO2B1, SLFNL1, SLMAP, SMAD3, SMG1, SMIM13, SMIM43, SMOC1, SMTN, SMURF2, SNAP25, SNAPC1, SNAPC3, SNPH, SNRPA1, SNX14, SNX27, SOCS2, SOCS4, SOD2, SORBS1, SORT1, SP140L, SPACA6, SPAG4, SPAG9, SPATA4, SPCS3, SPEG, SPG7, SPOCD1, SPRN, SPRYD7, SQSTM1, SRD5A1, SREK1, SRGAP1, SRSF11, SRSF5, SRXN1, SS18, SS18L1, SSH1, SSH2, ST6GALNAC5, STAG3, STAMBPL1, STARD9, STAT1, STAT4, STC1, STEAP1, STEAP1B, STEAP2, STIM2, STING1, STK10, STK17A, STK38L, STK39, STOX2, STRIP2, STS, STT3B, STX3, STXBP3, STYX, SUCNR1, SUCO, SUGP2, SULF1, SUSD6, SVIL, SYDE2, SYNC, SYNGR1, SYNGR2, SYNGR3, SYNJ1, SYNM, SYNPO2, SYT14, SYT15, SYTL4, TAB3, TAF13, TAF1C, TAF1D, TANC1, TAOK1, TAOK3, TAP2, TAPBP, TARBP1, TBC1D23, TBC1D24, TBC1D3L, TBK1, TCF21, TCIM, TDP2, TDRP, TEK, TENM2, TENT4A, TENT4B, TEP1, TEPSIN, TFAP2A, TG, TGFBR1, TGFBR3L, TGOLN2, THBS1, THOC2, TIMM17A, TLE6, TLK1, TM2D1, TM4SF1, TM9SF3, TMED5, TMED7, TMEM120B, TMEM123, TMEM130, TMEM131, TMEM132A, TMEM151A, TMEM156, TMEM158, TMEM161B, TMEM167B, TMEM178A, TMEM178B, TMEM181, TMEM184B, TMEM201, TMEM229B, TMEM237, TMEM245, TMEM259, TMEM41B, TMEM47, TMEM51, TMEM52B, TMEM60, TMEM63A, TMEM63B, TMOD2, TMPPE, TMTC1, TMTC3, TMX3, TNFAIP3, TNFRSF10D, TNFRSF11B, TNFRSF1B, TNFRSF25, TNIK, TNIP3, TNPO2, TNRC6A, TNS1, TOB1, TOR1B, TPBG, TPCN2, TPD52, TPPP, TRA2A, TRABD2A, TRAF2, TRAF3, TRAF5, TRAK2, TRAPPC14, TRAPPC2, TREM1, TRIB1, TRIM22, TRIM36, TRIM37, TRIM52, TRIM56, TRIO, TRMT9B, TRPA1, TSC1, TSPAN18, TSPAN2, TTC13, TTC14, TTLL3, TTLL7, TTYH1, TUB, TUBA4A, TUBGCP5, TUBGCP6, TUT7, TVP23B, TVP23C, TWSG1, TXNRD1, TYRP1, UAP1, UBA5, UBA6, UBASH3B, UBE2B, UBE2G2, UBE2H, UBE2V1, UBR3, UBR4, UCN2, UFM1, UHMK1, UHRF2, UNKL, UPF3A, USO1, USP12, USP31, USP44, USP53, USP9X, USPL1, UTP25, VAMP1, VAMP2, VCPIP1, VEGFA, VEGFC, VEPH1, VMP1, VPS13A, VPS29, VPS37A, VWA8, WASF3, WASHC4, WBP4, WDCP, WDFY1, WDR26, WDR47, WDR90, WEE1, WFDC1, WFS1, WNK4, WNT16, WNT5A, WNT5B, WSB1, WTAP, WWC1, WWC2, WWP1, XDH, XG, XPR1, XRCC3, XYLT1, YAF2, YEATS2, YIPF6, ZBED11, ZBTB18, ZBTB40, ZBTB7A, ZC3H12A, ZCCHC2, ZDHHC11, ZDHHC14, ZDHHC18, ZDHHC20, ZDHHC21, ZDHHC23, ZFAND6, ZFC3H1, ZFPM2, ZFYVE27, ZNF10, ZNF117, ZNF160, ZNF195, ZNF215, ZNF224, ZNF226, ZNF229, ZNF248, ZNF280B, ZNF320, ZNF337, ZNF354B, ZNF415, ZNF432, ZNF439, ZNF449, ZNF469, ZNF470, ZNF471, ZNF514, ZNF528, ZNF559-ZNF177, ZNF587, ZNF589, ZNF594, ZNF600, ZNF605, ZNF610, ZNF667, ZNF682, ZNF692, ZNF700, ZNF75A, ZNF780B, ZNF789, ZNF804A, ZNF814, ZNF83, ZNF841, ZP1, ZPLD1, ZRANB2, ZSWIM5, ZYG11A
Column: KAUP_A_2568487_SM3802.xlsx-Annotation__P9_vs_P3-MyList

Paper: PMC12758335 (part 1 of 2)
